Paper: PMC12316387
Source: Rummagene, which extracts columns of genes from supplementary tables. Genes are given as human symbols even where the study used another organism, and not in the table's order.

Column: ppat.1013341.s009.xlsx-Tabelle1-T_Genes
Genes (1175): VKORC1L1, NEK9, SLC25A40, ARG1, PTPMT1, HMGA1, HEXIM1, C1QBP, CCT6A, UQCRQ, MAP4, QARS1, CTNNA2, RAB18, TUBB, PRKAR1A, JAK1, SART1, MRPL12, RPL13, RAD23B, A2M, XPNPEP3, CARM1, ACLY, PCBP2, ILF3, HP1BP3, S100A14, RUVBL2, CRELD1, DERA, KIF11, EIF3G, EXOC2, TKT, SEPTIN9, RPS11, ARPC1B, NIBAN2, LYPLA1, SRRM2, ERP29, PARVB, SQOR, ARPC3, KRT9, APOE, SRP72, SNRNP200, PSMA5, TUBG1, TUBGCP2, FEN1, KTN1, PSMD3, HNRNPUL1, YWHAB, RASIP1, NME2, LGALS1, MAP1B, TRIOBP, TRA2B, RPL32, SCCPDH, SEC23A, PRKCSH, YWHAQ, MYL6B, NUDT21, ATP5MF, TMEM43, BANF1, HSP90B1, ABCE1, TRIO, PPP1R12A, RBM39, RAB14, KARS1, FLNC, SEC61A1, SNRPD3, FLNB, C8B, ERP44, CD44, ZNF185, FADS1, HACD3, CRIP2, WTAP, PRKAR2B, PARP1, TRIM28, G3BP2, DRG1, KIF5B, NR2F2, GALNT1, CTPS1, RSF1, GEMIN4, MACF1, GNG12, FMNL3, RPL30, ATAD3A, F2, TUBB6, RPL22L1, SYNCRIP, SPECC1, NMT1, WWP2, GARS1, RPSA, RPL6, IARS1, RAB3A, HSPG2, STMN1, HNRNPL, MGST1, SH3GL1, RPS19, THBS4, NDUFS3, CIRBP, KRT2, RAB15, CPN1, RPS18, ARHGDIA, ANAPC7, SAFB, RPL15, TRIM21, GOLGA2, TPP2, TMEM109, TOMM40, PRPF8, STRBP, FBL, HK1, CLPX, HNRNPA2B1, PAFAH1B2, RPL29, KCMF1, FHL3, PURB, SRP14, RTRAF, SOAT1, HDAC1, RANGAP1, MSN, KRT1, AZGP1, RHOC, EIF2S3, SF3B2, APOA1, AP3D1, KANK3, PELP1, AHNAK2, PABPC1, KRT18, CTNNB1, ANXA2, DLST, SERPINF1, EHD1, C4A, MSH2, ARF4, PNN, COPB1, KPLCE, LAP3, FBLN1, COPG2, CEP170, KPNB1, THRAP3, GAPVD1, FAU, RELCH, TMEM33, TRAM1, HSPA9, PSMA1, ABCD3, RPS4Y1, UBA1, DST, EML3, PABPC4, BAX, DDX6, KRT73, RRAS2, RPL23, FLG2, CTSB, S100A11, MCAM, HMGB1, VCL, TECR, VASP, RAP1B, HNRNPA3, SERPINH1, PSMC2, COX4I1, TAF15, ZYX, SURF4, PCMT1, EIF3A, ANGPT2, DLAT, LDHB, DPM1, COLGALT1, IPO9, KRT78, MRPS23, NUMA1, RBMX, CCT4, MRPS35, CCT8, GIMAP1, FARSB, POLR2B, NONO, SELENOH, CANX, KRT14, SRSF3, TSLIG3B, GPI, COPG1, CAD, AKAP12, ELAC2, DDX3X, SREK1, DCD, ATP2A2, ABCF2, OCIAD2, SF3A1, NDUFV1, OGDH, KHSRP, PSMC6, KRT16, PLG, PRPF31, ELOB, WFS1, NOM1, CTSD, USP7, HNRNPD, S100A16, AP2M1, NUP58, SRSF9, RARS1, PRMT1, HSBP1, BASP1, STOM, LPXN, MOCS3, GTF2I, CTNNA1, SF3B3, EIF3F, PRDX5, POSTN, PCNA, AGPAT1, DDX21, RBBP7, RTCA, GPX3, PNPLA6, FLNA, IMPDH2, KANK2, DOCK9, NAA50, PFN1, DUT, SAMD9, RNPS1, ME2, FERMT3, RABL6, TSLIG3A, TPM3, SDHA, ISYNA1, COL4A2, ITCH, PHB1, NDUFA13, NOS3, GDI2, EIF3H, COL6A3, HADHA, FABP5, TRIM25, INF2, NES, XPO1, ALDOA, BZW2, GNAI2, RPS9, HSPE1, TUBB4B, CAPZB, VPS13A, PPA1, F13A1, POLR2C, FKBP1A, PDIA3, MYBBP1A, KRT6C, DDX46, CCAR2, CCDC47, KIF2A, LMNB2, RCN1, THBS1, SSB, TMTC3, PLP2, GLUD1, AP2A1, CPSF2, WWP1, SFXN3, CSE1L, RPP40, RPS28, PRORP, ATP5F1C, DNM1L, TGM3, ALDH16A1, ACTBL2, EMD, RPL4, ST13, H1-10, SERPINA10, EXD2, RINT1, FILIP1L, CFB, HSPA13, ARFGEF2, MAPK1, UBAP2L, LMF2, CD59, DIPK1B, CASP14, ATP5MG, CPT1A, SERPIND1, RAB10, PIEZO1, CAP1, FLII, NDUFS1, PRXL2A, ZDHHC21, HNRNPC, PPP1CA, AFP, PSMC3, MARCKS, CAV1, RPS7, KIF13B, IDH1, NAMPT, TUBGCP6, GAPDH, SFXN1, EXOC7, SLC25A24, CUL9, SET, KRT13, ERO1A, OPTN, C3, CFL1, RBM25, HNRNPK, HSPA5, NEDD1, DNAJC10, EEF1E1, TCP1, LAMA4, PRDX1, EXOC1, ALB, AIMP2, HNRNPU, DAZAP1, CAVIN2, CAMK2D, MCM7, H1-0, DEK, CAPZA1, VPS51, CMAS, SLC25A51, HNRNPR, EIF3B, OSBPL8, RPS21, VPS35L, DOCK4, SLC75A1, CNOT1, NR1I3, LUC7L2, PSMC4, LARP1, RER1, MICAL2, ERLIN2, PGK1, ACOT7, HYOU1, RAC1, FLOT1, ZZEF1, ITGB1, AGPS, PNP, COL18A1, VAT1, RPL37A, ILK, USO1, GALK1, PLEC, GBF1, RPL10A, SUB1, BYSL, PSMD14, ITGA5, LSM3, SEC22B, MGST3, NDUFB4, STAU1, DIAPH3, HAS1, H1-2, RPL35, ATP5PO, COPA, CTSZ, GC, DNM3, TOP1MT, SLC4A7, EIF4A1, RPS12, TOP2B, GIT1, RPL10, CAT, RPS27A, MPPE1, RHOG, MIF, LUZP1, CC2D1A, RPS29, FARSA, KLHL26, RPL24, TXNDC5, ERLIN1, LARP4, NEU1, CCT5, SNRNP70, SRSF10, NOP2, RPS15A, RPL28, PEX11B, RHOA, ERG28, DPY19L1, RACK1, POLR2E, ALG11, AIMP1, SH3BGRL3, GLO1, LRRFIP1, EIF4A3, EPRS1, RPL21, HSD17B4, RETSAT, HRNR, HCLS1, UACA, HSP90AB1, AHCY, FUS, SUN2, CDH5, KPNA2, ARFGEF1, RPS15, APOB, HDAC2, LCAT, TAGLN2, SEC61B, PTBP1, TUBB3, CDIPT, RPS3, PLOD1, RASAL3, MZT2B, RPL5, HSP90AA1, TPM1, HADHB, RBM3, DDX5, ASPH, LARP7, DARS1, PPIA, CDC42, CAVIN3, GSN, DDX17, CCT2, SRPRA, LRPPRC, SRSF11, EIF5, ANXA6, NXF1, RPL11, DHX30, RPL8, AHNAK, KRT17, RPS14, PKM, KRAS, HIP1R, PSMD1, TBL2, CLIC1, RPL14, RPL9, ASNS, TPST1, IGLL5, RAB7A, STX18, PGAM1, TUBA4A, ARL8B, PCID2, ACTR1A, CDC73, TSR1, SLC25A12, PGD, EIF2S1, VWF, TUBGCP4, PRSS3, CLTA, DSP, SLC25A6, PDHA1, MATR3, MPG, G3BP1, SEPTIN2, HNRNPM, CUL4B, NAP1L4, C19orf25, HNRNPH1, P4HB, SPTBN1, RPL7, CORO1C, HOOK3, NEK7, RAB11FIP5, UPF1, SEPTIN7, ATP8B2, NPM1, HNRNPH3, KRT7, PRDX3, NSUN2, RPS4X, CAPZA2, RSL1D1, ATP6V1A, LCLAT1, MVP, CYB5R3, MOV10, RPL27, RPL13A, ABHD12, NUP93, PTMA, LRRC59, RPL34, CYC1, ACTR3, MAPRE2, UTP4, FAR2, EIF3E, CDK9, ELOVL1, PACSIN2, S100A8, IQGAP3, MZT1, SERPINA7, PKP1, SLC25A3, USE1, FRYL, PZP, UAP1, LUC7L3, ENO2, S100A10, OLA1, ATP5F1B, RBFA, PEPD, NOP58, XRCC6, TJP2, RPS20, RPL12, MACROH2A1, SNTB2, TMEM87A, USP9X, LASP1, CKAP4, KRT8, HNRNPUL2, RPS2, ASS1, HSPA8, PPP2R2A, CAVIN1, MRPL44, H1-5, NCOA5, PIGT, RPS25, SLC25A13, MYO1D, ZC3HAV1, GOLGA3, AP2A2, LDHA, STOML3, NUP205, PDCD11, RPL7A, COPB2, RPL23A, TUBB1, OGN, YWHAE, EIF3M, TOMM70, DERL1, SPATS2, VARS1, STRAP, MRPS22, OLFML3, DSTN, FSCN1, CFI, ITIH1, NPEPPS, GSTP1, SREK1IP1, SMC3, DSC1, ECPAS, CYRIA, XRN2, SEPTIN11, DYSF, DPYSL4, GOLGA5, S1PR1, IFI16, BIRC6, MDH2, SECISBP2L, IPO4, CNBP, GPX8, CTNND1, SRP9, NUCLEOLIN, RPS24, U2AF2, PRP4K, DHX9, SFPQ, RPS23, ICOSLG, EEF1G, H4C1, MPV17, U2AF1, EIF5B, KRT10, PDIA6, SRM, RRBP1, ACBD5, EEF1D, H2AC21, TGFBR3, MRPL49, ACO1, HSD17B12, PES1, TFG, PRDX2, ARHGEF2, ACAT1, HGFAC, PARP4, EFTUD2, PML, DNAJC13, CCDC92, LMNB1, FKBP11, PLOD3, ZW10, SGPL1, COX6C, RPS8, TGFB1I1, PLEKHO2, HNRNPA0, SQSTM1, CLTC, WDHD1, HDGFL2, PAICS, BUB3, PRPF19, WRN, AGRN, TLN1, NACA, ADSL, CAND1, LIMS1, ARGLU1, MAP7D1, NAT10, SMC1A, PSMD12, MMRN2, RPL19, TRIP12, ATP1A1, SF1, UGDH, SNRPA1, LUC7L, DYNC1H1, TOR4A, NBAS, LPGAT1, CAPN2, RO60, SARNP, MYH9, RPL18A, DNAJB1, SSRP1, PPIG, PSMB3, BLMH, RPS17, GTPBP4, RPA3, IGF2BP3, GPD2, SF3B1, DDB1, LRRC8A, CPSF7, IQGAP1, ITIH2, APOC3, RPL27A, FN1, OSBPL9, MTSS2, RAI14, ARF6, RTN4, PSME3, EIF3D, QKI, HBA1, VDAC2, CCT3, AP2B1, EML4, CSRP1, TMEM126A, YWHAZ, PATL1, RPS13, WDR1, EIF2S2, KLC1, EEF2, RPL35A, HLA-A, SARS1, NAP1L1, TMCO1, MICOS13, PYGL, IGF2BP2, RCN3, YBX1, TOP1, F5, UBR4, CYFIP1, CDK17, CDC42BPB, VIM, TNPO1, RAB13, VCP, CSTF3, DDX1, MPDU1, KNG1, CCDC124, C9, HSPB1, GLG1, SHMT2, LAMB3, ATP5F1A, KRT33B, RPL31, SLC25A11, CHCHD3, MGST2, SEC16A, ACTR2, PHB2, AGK, CHTOP, ACOT9, ARL6IP5, RUVBL1, ADPRS, GCN1, RPLP1, ZNF207, CHD4, RAN, EPB41L3, MBOAT7, PSMC1, RBM14, GPX1, YBX3, CLEC3B, ACAD9, ARHGAP45, SLC25A5, RPS3A, PCBP1, ZNF618, RPS5, HNRNPA1, STX7, BCS1L, HSD17B2, PAWR, ITIH3, CP, DSG1, DDX50, SRPK2, LMNA, TUFM, DSC3, TARS1, MT-CO2, BMS1, YWHAG, HNRNPDL, RAB5C, PROCR, LPCAT1, EXOC4, SERPINE1, EHD2, DCTN1, ABCF1, ARHGEF7, F10, PPFIBP1, SRSF1, PYCR1, MRPL14, SIPA1, KDELR2, DKC1, S100A6, SNW1, IPO5, ALYREF, ITPR3, UTP14A, VDAC1, C11orf98, FXR1, EIF2AK2, SRPRB, UBAC2, AHSG, CNIH4, PGAM5, KHDRBS1, SNRPE, PDIA5, DYNC1LI1, JUP, MYO1C, TGM2, SLC35E1, PSMD6, PRKDC, PUF60, RAC2, EHD4, PSMD2, DYNC1I2, PCYT1A, MYL6, DNAJB11, DCTN2, IGFALS, MYCT1, SLC25A4, STOML2, TPR, ELAVL1, SCFD2, CLPTM1, LARS1, PPP2R1A, MOGS, TSPO, NOP56, IMMT, LRRC15, GFPT1, PAFAH1B1, SRSF6, FHL1, TPP1, HNRNPAB, TPI1, RPL17, TUBA1C, MCM4, PTDSS1, JCHAIN, PARVA, RPL36, MARS1, PRAF2, RPL18, CKAP5, KPRP, COL6A1, GRAP, APMAP, RPN1, ELMO2, ILF2, SF3B4, SLC16A3, CSNK1A1, FASN, CHST14, CAPRIN1, YWHAH, RIT1, MYOF, KPNA3, AKR1A1, HECTD3, RPL3, ESYT1, SMPD4, CALU, RALA, IPO7, GRWD1, CCT7, EZR, EIF6, KRT5, LUM, TUBGCP3, DBN1, RTCB, ENO1, EIF4G1, FAM133B, RPS16, MRPL17, PDGFRA, KRT80, PIP, SEC31A, RPL22, G6PD, NUP62, LETM1, PDLIM7, ARPC2, EIF3L, RPLP2, UQCRC2, TJP1, KRT77, PFKP, RPL38, RIN1, SLC25A1, PPIB, SRSF7, PSMC5, GAR1, ASAP2, KRT85, ASCC3, DNAJC19, HMGA2, RPS26, HDLBP, RAB3B, DPYSL2, POF1B, XRCC5, ANXA1, EEF1B2, CBX3, RPS27, H3-7, STT3B, RPN2, DOCK6, PLS3, HSPD1, SERBP1, HBB, LACTB, LAMB1, CALR, TPM4, FAM120A, CDSN, DYNC1LI2, PPM1F, EIF5A, FHL2, EWSR1, GPX4, MYO5A, S100A4, SNRPD1, DHX15, STIP1, DDOST, DPYSL3, VDAC3, RPS10, MTDH, HNRNPF, KRT6A, ACTN4, IDH2, SPTAN1, KLHL11, SRRM1, NDUFA9, GANAB, ANXA5, SCD5, ANAPC1, VTN, RPS6, EIF3I, PON1, TMPO, RECQL, SND1, BAG2, SERPINB12, DIAPH1, EXOC3, MTCH2, CPNE1, HSPA4, ACTN1, H1-4, MYO9B, TOP2A, SMCHD1
